Paper: PMC8387919 (part 3 of 3)
Gene lists read by software from the paper's tables and supplementary files (Rummagene). Names were converted to human gene symbols, whatever the organism studied; row order is not kept.

Column: mmc2.xlsx-ST9_NEUROG3_bound_TF_genes-Unnamed_2
Caption: Multimedia component 2
Genes (138): GLI2 MAFF IRX4 TERF1 ZFP64 SOX11 KLF3 ERF DPF1 TOX4 FOXA1 IRX5 FOXP1 ZNF682 ZNF444 GATAD2A ZNF280B NFIC NRL E2F3 ZNF687 CAMTA1 E4F1 SMAD2 ZNF195 USF1 ANKZF1 SP2 XBP1 NR2E3 ZNF287 GATA4 NR2C1 NEUROG3 RFX1 TIGD2 CENPX SOX4 KLF13 FOXN2 HBP1 FOXA2 MYCL AKAP8L ZBTB43 TSHZ2 ZNF236 ZBTB20 ZNF138 ETV5 ZNF596 NAIF1 JARID2 INSM1 ZNF564 RFXAP SP1 IRX1 ZNF703 ZNF484 NKX2-2 RFX3 DACH1 ZNF608 PBX1 ZNF532 SIX5 ETS2 NFKBIL1 EHF LMX1A ZNF143 ZNF322 TFEC ZBTB8B E2F7 ATF6 ZNF414 NFYA CIC NFE2L1 EEA1 IRX2 TBXT BARX2 MLXIPL TFCP2L1 YBX1 ZNF331 SMAD9 KAT6B NFE2L3 ZNF90 ARID4A SOX2 SETBP1 ZBTB5 MXD1 ARID4B ZNF831 SOX9 ZNF140 ISX IRX3 MSANTD4 TOX PHTF2 SRCAP NPAS3 ZNF157 GTF3A ERG LMX1B ZBTB7C KLF1 PAX4 CXXC1 ZEB2 NKX6-1 NEUROD1 GLIS3 DMRT1 ST18 KAT7 KLF4 NFATC2 ZNF12 ZBTB18 FBXL19 GATAD2B TOX3 ELK3 ZKSCAN1 PAX1 TFDP1 SOX5 TOX2 SOX1

Column: mmc2.xlsx-ST10_T2D-FG_SNPs-Unnamed_10
Caption: Multimedia component 2
Genes (7): CDKAL1 ARAP1 GCK UBE2Z PPT2 GIPR TP53INP1
